Paper: PMC12276855
Gene lists read by software from the paper's tables and supplementary files (Rummagene). Names were converted to human gene symbols, whatever the organism studied; row order is not kept.

Column: v1.xml-Table_1-Name
Genes (16): TUBA1A, TUBA1B, TUBA1C, TUBA3E, TUBA4A, TUBA4B, TUBA8, TUBAL3, TUBB1, TUBB2A, TUBB2B, TUBB3, TUBB4A, TUBB4B, TUBB6, TUBB8
